Gene lists read by software from the paper's tables and supplementary files (Rummagene). Names were converted to human gene symbols, whatever the organism studied; row order is not kept.

Genes (24): LRP12, DCAF13, PTK2, COMMD5, C8orf33, POLR2K, NUDCD1, PUF60, LY6K, MED30, CHRAC1, AGO2, FZD6, NDUFB9, GRINA, MRPL13, PYCR3, HSF1, RIMS2, UTP23, ZNF707, EXT1, TAF2, DEPTOR
Column: pone.0023452.s005.doc-0-Gene
Caption: remaining 13 genes link to other cancers such as prostate, breast, and colorectal cancer (**Table S2**)  Associations of the 24 amplified genes with different cancers according to published literature. (DOC)  Click here for additional data file

Paper: PMC3154947
